Gene lists read by software from the paper's tables and supplementary files (Rummagene). Names were converted to human gene symbols, whatever the organism studied; row order is not kept.

Genes (41): ABCA10, ABCA6, ABCA8, ADH1B, ALKAL2, ARX, C11orf96, C4BPB, C7, CACNA1H, CCN5, CD22, CSDC2, DLK1, ECEL1, FOXL2NB, GATA4, GPRASP1, GREB1, GSTM5, H2AC18, INHA, KLHDC8A, MYH11, NR4A1, PDGFRA, PDK4, PEG3, PLA2G2A, PLA2G5, PLIN5, PODN, PROK1, PRRT2, PWWP3B, SIGLEC11, SPRR2F, STAR, TNXB, TSPYL2, WFIKKN2
Column: 12967_2024_4929_MOESM1_ESM.xlsx-ov-Gene_Symbol

Genes (45): ACKR1, ACTA2, ACTG2, ADAM33, ADH1B, APOD, C11orf96, C7, CCL14, CCN5, CNN1, CSDC2, CXCL12, DCN, DES, DPT, ECRG4, EMX2, F10, FGF7, FHL1, FXYD1, GPX3, HAND2, HSPB6, HSPB7, IGFBP5, LGI4, LMOD1, MASP1, MFAP4, MRGPRF, MYH11, OGN, PCP4, PDK4, PGM5, PI16, PODN, PPP1R14A, PRELP, SPARCL1, TAGLN, TNXB, ZBTB16
Column: 12967_2024_4929_MOESM1_ESM.xlsx-cesc-Gene_Symbol

Genes (42): ACTA2, ACTG2, ADAM33, ADH1B, APOD, C7, CACNA1H, CCL14, CHRDL1, CHRDL2, CNN1, CSDC2, DES, DPP6, DPT, FHL1, FXYD1, HSPB7, JPH2, LCN6, LGI4, LMOD1, MAMDC2, MASP1, MRGPRF, MYH11, MYLK, NCAM1, OGN, PDLIM3, PGM5, PLN, PPP1R12B, PRELP, PTGER3, PTGIS, RERG, SPARCL1, SYNPO2, TAGLN, TCF23, TNXB
Column: 12967_2024_4929_MOESM1_ESM.xlsx-ucec-Gene_Symbol

Genes (42): ACKR1, ACTA2, ACTG2, ADAM33, ADCY4, ADH1B, ADIRF, APOD, C7, CACNA1H, CBX7, CCL14, CHRDL2, CNN1, DES, DPP6, DPT, ESR1, HSPB7, IRAG1, KCNMB1, LCN6, LMOD1, MAMDC2, MASP1, MFAP5, MYH11, MYLK, PGM5, PGR, PLN, PPP1R12B, PRELP, PTGER3, RAMP1, RSPO1, SPARCL1, SYNPO2, TAGLN, TCF23, TIPE3, ZBTB16
Column: 12967_2024_4929_MOESM1_ESM.xlsx-ucs-Gene_Symbol

Paper: PMC10823642
